Gene lists read by software from the paper's tables and supplementary files (Rummagene). Names were converted to human gene symbols, whatever the organism studied; row order is not kept.

Genes (35): ARHGEF3 ASIC2 ATP1A2 BNC2 COL12A1 GLIS3 GRIN2A GRM8 HSP90B1 HSPA8 HTR2C IGF2 IQCJ-SCHIP1 LAMA2 LAMB1 LRP1B MKI67 NEBL NR3C2 PDZRN4 PIP5K1B PLXDC2 PTMA PTPRT RPL3 RPS6 RPS8 RSPO2 SGCZ SLIT3 SULF1 TMEM132C TPM1 VIM WLS
Column: jciinsight-10-194445-s129.xlsx-0-gene

Genes (636): AASS ABCC4 ABHD12 ABHD3 ADAM10 ADAM9 ADAMTS6 ADGRA3 ADGRV1 ADK AFG2A AHI1 AKAP13 ALDH7A1 ALG8 AMD1 ANKHD1 ANKLE2 ANKRD6 ANLN ANO6 ANP32E AP3B1 APCDD1 APOLD1 ARGLU1 ARHGAP19 ARHGEF40 ASAP1 ASPH ASPM ASXL1 ASXL2 ATAD2 ATAD5 ATL2 ATM ATR ATXN7 BACE2 BARD1 BBX BCKDHB BCL2 BEND7 BICC1 BLM BMPR1A BMPR1B BOC BRCA1 BRCA2 BRD7 BRIP1 BUB1B C21orf58 C5 CACHD1 CARD8 CBFB CBX5 CCDC138 CCDC14 CCDC15 CCDC150 CCDC18 CCM2 CCND2 CD47 CDC14A CDC25C CDC45 CDC7 CDH2 CDH20 CDH23 CDH4 CDK5RAP2 CDK6 CDON CDYL CELSR1 CENPC CENPE CENPF CENPI CENPK CENPO CENPU CEP112 CEP128 CEP135 CEP152 CEP192 CEP43 CEP78 CEP83 CEP89 CFAP44 CFDP1 CGGBP1 CHAF1A CHEK1 CHSY1 CIP2A CIT CKAP2 CKAP5 CLCN5 CLEC2D CLSPN CLYBL CMSS1 CNKSR3 CNN3 CNTFR CNTLN CNTRL COA1 COL11A1 COL27A1 COL4A1 COL4A2 COL4A5 COMMD10 CPAP CREBZF CSE1L CSTPP1 CTDSPL CTDSPL2 CTPS1 CYP20A1 CYYR1 DACH1 DAP DARS1 DBF4 DBF4B DCAF8 DCBLD2 DDB2 DDX11 DEK DENND2B DEPDC1B DHFR DIAPH3 DLG1 DNA2 DNMT1 DOCK1 DOT1L DTL DYNC2H1 DYRK1A E2F3 E2F5 E2F7 EBF4 ECT2 EFCAB11 EIF2S3 ELOVL2 ELOVL5 ELP4 ENOSF1 EPB41L2 EPS15 ERBIN ETNK1 ETV5 ETV6 EVC EXO1 EXOC6 EXOG EXT1 EXTL3 EZH2 FADS2 FAM111B FAM135A FANCA FANCB FANCC FANCD2 FANCI FANCL FANCM FAT1 FAT3 FBXL7 FDPS FGF2 FGFR2 FIRRM FNDC3B FOXK1 FOXP1 FSTL1 FUS FUT8 FZD3 G2E3 GALNT16 GALNT2 GAS2L3 GAS7 GEN1 GINS1 GJC1 GLDC GLI2 GLI3 GLMN GLO1 GLYATL2 GMPS GNB4 GNG12 GNG7 GOLM1 GPC3 GPC4 GPD2 GPM6B GPSM2 GRB10 GSTCD GTSE1 GULP1 H2AZ2 HADH HAUS6 HEG1 HELLS HIBADH HIBCH HMGA2 HMGN3 HMGXB4 HNRNPD HNRNPU HP1BP3 HS6ST2 HSPG2 IFT25 IFT80 IGF2BP3 IL6ST INCENP INTS7 INTU IPO11 IPO5 IQCB1 IQGAP2 ITGB3BP ITGB8 JADE1 JAM2 KCNK10 KDM2B KIAA1217 KIAA1671 KIF11 KIF13A KIF14 KIF18A KIF18B KIF20B KIF22 KIF23 KIF24 KIF4A KLHL13 KNL1 KNTC1 KPNB1 LAMA1 LARS2 LDLRAD3 LEF1 LIFR LIG1 LIMS1 LIN52 LIN54 LIN9 LIPG LMNB1 LPAR1 LPP LRIG1 LRP4 LTBP1 LTBP4 LYPD6 MACROD1 MAGI1 MAML2 MAMLD1 MAP3K20 MAP3K4 MAP4 MARK1 MASTL MBNL1 MBNL2 MBNL3 MCM10 MCM3 MCM5 MCM6 MCM8 MDFIC MED12L MEGF10 MELK METTL15 MGME1 MID1 MIDEAS MIS18BP1 MKI67 MMS22L MND1 MOB1B MOB3B MPDZ MPHOSPH9 MRE11 MRPS27 MSH6 MSI1 MSRB3 MTAP MTBP MTHFD1 MTHFD1L MYO1E NAALADL2 NASP NCAPD2 NCAPD3 NCAPG NCAPG2 NCAPH NCKAP5 NDC1 NDC80 NDUFAF6 NEDD1 NEDD9 NEIL3 NEMP1 NES NFATC2IP NFATC3 NFE2L2 NKD1 NOS1AP NOTCH1 NOTCH2 NOTCH3 NOX4 NPAS3 NRF1 NSD2 NSMCE2 NSRP1 NUBPL NUCKS1 NUF2 NUP107 NUP153 NUP205 NUP85 NUP98 NUSAP1 NXN OSBPL1A OXCT1 PAICS PALLD PARD3 PARD3B PARP4 PARPBP PAWR PAXBP1 PAXIP1 PCBD2 PCGF5 PCNT PDE4B PDE8A PDLIM3 PDLIM5 PEA15 PHACTR2 PI4K2B PIEZO2 PKD2 PKN2 PKP4 PLAGL1 PLCE1 PLCH1 PLEKHA7 PLEKHG1 PLEKHG4B PLPP3 POC1A POC1B POLA1 POLA2 POLD3 POLE POLE2 POLQ PON2 POU6F2 PPP6R3 PRC1 PRDM16 PRDM5 PRELID2 PREX1 PREX2 PRIM1 PRIM2 PRKD3 PRKDC PROM1 PRR11 PRR5L PRRT2 PTAR1 PTGFRN PTN PTPDC1 PTPN13 QKI RACGAP1 RAD18 RAD51AP1 RAD51B RAD54B RAD54L RANBP17 RANGAP1 RASAL2 RAVER2 RBBP8 RBL1 RBM15 RBM28 RCOR1 REST RFC1 RFC3 RFWD3 RFX2 RFX4 RGMA RGS20 RGS3 RGS5 RHBDD1 RIF1 RMI1 RNF213 ROR1 RORA RPGR RREB1 RRM1 RRM2 RTKN2 RTTN S100PBP SAE1 SCAF11 SCLT1 SCML1 SCML2 SDC2 SDK2 SEL1L3 SEMA5B SFI1 SFXN2 SFXN5 SHROOM3 SIMC1 SIN3A SIPA1L1 SKA2 SLC12A2 SLC1A3 SLC25A13 SLC25A21 SLC25A25 SLC35F1 SLC35G2 SLC6A16 SLF1 SMAD3 SMC1A SMC2 SMC4 SMC5 SMCHD1 SNTB2 SNX5 SPAG5 SPART SPATA13 SPATA6 SPICE1 SPIDR SPRED1 SRBD1 SRRM2 SS18 ST3GAL3 STAG1 STAG2 STARD9 STIL STK24 STK3 STK33 STK39 STON2 STXBP4 SUCLG2 SUGCT SUPT16H SUZ12 SYNE2 TACC3 TAF1B TANC1 TBC1D1 TBC1D31 TBC1D5 TBL1X TBL1Y TCF3 TDP1 TDRD3 TEAD1 TENM4 TENT4A THSD4 TICRR TIMELESS TLK1 TLN2 TMEM117 TMEM123 TMEM161B TMPO TNFAIP8 TNS3 TOP2A TOPBP1 TP53 TPX2 TRDMT1 TRIM24 TRPS1 TTC23 TTF2 TTI1 TUBB6 TUBGCP3 UACA UGGT2 UHRF1 UHRF2 USP25 USP28 USP37 USP6NL UTRN VAT1L VCL VEPH1 VGLL4 VIM VKORC1L1 VPS37B VRK1 WASF2 WDHD1 WDR35 WDR62 WDR76 WEE1 WHRN WIPF1 WRN WSCD1 WWC2 WWC3 WWOX XNDC1N XPO4 XRCC2 XRCC5 XXYLT1 XYLB YAP1 ZFP36L1 ZGRF1 ZMYM1 ZNF107 ZNF331 ZNF43 ZNF438 ZNF519 ZNF551 ZNF695 ZNF700 ZNF710 ZNF718 ZNF730 ZNF732 ZNF827 ZNF83 ZNF90 ZRANB3
Column: jciinsight-10-194445-s129.xlsx-1-gene

Genes (11): ADAMTS3 AUH BCL11B GRIA2 HYCC1 NUAK1 PRKX RASGEF1B RGL1 SLC24A2 TCF20
Column: jciinsight-10-194445-s129.xlsx-2-gene

Genes (169): ABLIM3 ADGRB1 AGBL4 ALCAM ANK1 ANK3 APBB2 ASTN1 ASTN2 ATP1A3 ATP8A2 ATP9A ATXN1 BRINP1 CA10 CACNA1B CACNA1D CAMK2A CAMTA1 CCDC85A CDH12 CDH13 CDH18 CELF4 CHCHD6 CHD5 CHL1 CHRM2 CHRM3 CNTN1 CNTN5 CNTNAP2 CPEB3 CSMD1 CSMD3 CTNNA2 DCX DLG2 DNM3 DPP10 DSCAML1 EBF1 EDIL3 EPB41L1 EPB41L4B EPHA6 ERC2 FGF14 FRRS1L GABRA2 GABRB1 GABRG2 GALNT13 GALNTL6 GAP43 GNAL GRIA4 GRID1 GRIK1 GRIK2 GRIN2B GRIN3A GRM5 GRM7 HMGCLL1 HS3ST5 IL1RAPL1 KCNAB1 KCND2 KCNH1 KCNIP1 KCNMB2 KIF26B KLHL1 KSR2 L1CAM LHFPL3 LINGO2 LRFN2 LRFN5 LRP1B LRRC4C LRRTM3 LRRTM4 LSAMP LUZP2 MAGI2 MAN1A1 MCF2L2 MDGA2 MGAT4C MICAL3 MTUS2 NALCN NALF1 NAV3 NEGR1 NELL1 NKAIN2 NOVA1 NRG2 NRG3 NRXN2 NSG2 NXPH1 OLFM3 OSBP2 PACS1 PALM2AKAP2 PAX5 PCDH11X PCDH15 PCDH7 PCLO PCSK2 PLXNC1 PPFIA2 PRICKLE2 PRKAR2B PTPN5 PTPRN2 PTPRT RALYL RBFOX1 RBMS3 RGS17 RIMBP2 RIMS1 RIMS2 ROBO1 SAMD5 SASH1 SCN2A SCN3A SCN9A SEMA5A SEMA6D SGCZ SGIP1 SGK1 SHANK1 SHC4 SLC17A6 SLC1A1 SLC2A13 SLC41A2 SMPD3 SNPH SORCS3 SPOCK3 SPTBN4 STK32B SUSD4 SVOP TAFA2 TCERG1L TENM1 TENM2 TMEFF2 TNIK TNRC6C TSHZ2 VAV3 VWC2 VWC2L XKR4 ZDHHC11B ZFHX3 ZNF804B
Column: jciinsight-10-194445-s129.xlsx-3-gene

Genes (72): ADCY1 ADRA1A APBB2 ARHGAP21 ARID1B AUTS2 CAMTA1 CBLB CDH12 CDK14 CHN2 CNTN4 CNTNAP2 DCC DCLK2 DNER EBF1 EBF2 EBF3 ELAVL2 EPB41 EPHA3 ESRRB ESRRG FGF13 FOXP2 FRMD4A GAD1 GAD2 GDAP1 GFRA1 GRIA4 KALRN KCTD1 KLF12 KLHL24 MAP2K5 MDGA1 MTURN MYT1L NRP1 NRXN3 PAM PBX3 PCDH9 PID1 PPFIA2 PRMT8 RAPGEF5 RCAN2 RERE RGMB ROBO1 SCN3A SH3KBP1 SKOR1 SKOR2 SLC35F3 SLC6A15 SOBP TENM1 TFAP2A TFAP2B THSD7B TMTC2 TOX3 TRPC3 UNC5D VCAN XKR4 ZNF536 ZNF608
Column: jciinsight-10-194445-s129.xlsx-4-gene

Genes (45): ARHGAP5 BCLAF1 CREB5 DHX15 DNAJA1 DNAJB6 EIF3A FAT1 GOLGA4 GULP1 HMGCS1 HNRNPA2B1 HNRNPU HSP90AA1 HSP90AB1 HSPD1 HSPH1 KDM3A MBNL2 MDM2 NOTCH1 NPM1 NUCLEOLIN PARD3 PARD3B PCBP2 POLR2B PRDM16 PSMD12 PTCHD4 QKI RSRC2 SDK2 SHROOM3 SLC1A3 SOX6 SRRM2 SRSF6 STIP1 TANC1 TNFRSF10B USPL1 YAP1 ZBTB20 ZMAT3
Column: jciinsight-10-194445-s129.xlsx-5-gene

Genes (196): ABLIM1 ABLIM2 ADCY5 AGBL4 ANK2 ANK3 ANKRD30BL ANKRD44 ANO4 AP3B2 APBA1 ARFGEF3 ARHGAP20 ARHGAP26 ARHGAP44 ARPP21 ASTN2 ATP8A2 BRINP1 CACNA1B CACNA1D CACNA1E CACNB4 CADM2 CALN1 CAMK2B CAMK4 CARMIL1 CCDC7 CCDC85A CDH13 CDH18 CELF4 CELF5 CELF6 CHD5 CHRM2 CNTN1 CNTN4 COL25A1 CPEB3 CSMD1 CTNND2 CYTH3 DAB1 DGKI DLG2 DNM3 DOK6 DPP6 DSCAML1 DYNC1I1 ENOX1 EPB41L1 EPHA6 ERC2 FAM135B FAM78B FGF12 FGF14 FRRS1L GABBR2 GABRA2 GABRA3 GABRB2 GABRG2 GALNT10 GALNT13 GALNTL6 GAS7 GDPD5 GFOD1 GNAL GNB5 GNPTAB GRIA2 GRID1 GRIN2B GRK3 GRM3 GRM5 HCN1 HIVEP3 HMGCLL1 HS3ST4 ICA1 IGSF21 INPP4B IQSEC2 JAKMIP1 KCNH5 KCNIP1 KCNIP4 KCNJ3 KCNJ6 KCNMA1 KHDRBS2 KHDRBS3 KIRREL3 KLHL32 KSR2 LHFPL4 LONRF2 LRFN2 LRP1B LRRC7 LRRTM4 MACROD2 MAP3K9 MARCHF4 MDGA2 ME3 MEF2C MFSD6 MICAL3 MMP16 MOK MROH1 MTMR12 NALF1 NAV3 NBEA NEBL NEK10 NEURL1 NRG2 NSG2 NYAP2 OPCML OSBPL10 PAK5 PCDH19 PCLO PCNX2 PCSK2 PDE1C PDZD2 PEX5L PLCL1 PLPPR4 POU2F2 PPFIA2 PPP2R2C PPP3CA PRICKLE2 PRKCE PRR16 PTPRD PTPRE PTPRO PTPRR RABGAP1L RALGPS1 RAP1GAP2 RBFOX1 REEP1 RETREG1 RGS6 ROBO2 RPS6KL1 RUNDC3B RYR2 SAMD12 SCN2A SCN3B SESN3 SGCZ SGSM1 SH3GL2 SHANK1 SHC4 SHISA6 SHISA9 SHTN1 SLC16A7 SLC1A1 SLC4A10 SLC8A1 SLC8A3 SLIT1 SNAP91 SNX32 SPTBN4 SUSD4 SYN2 SYN3 SYT16 TANC2 TCF20 TIMP2 TMEM108 TNR TSPAN7 TTLL7 TVP23A XKR4
Column: jciinsight-10-194445-s129.xlsx-6-gene

Genes (115): ABTB3 ADAMTS7 ADGRG1 AFAP1 AKAP6 ANTXR2 ASIC1 BCL7A BICD1 CACNA2D1 CADPS CASK CBFA2T2 CBFA2T3 CBLB CECR2 CHD7 CHST8 CLSTN2 CLVS1 CMIP CNTN2 CORO1C CORO2B CRIM1 CRMP1 CXXC5 CYYR1 DACH2 DCC DCX DISP3 DOCK4 EBF1 EBF2 ELAVL2 ELAVL4 ENC1 ENOX2 EZR FOXN2 FSTL4 FYN GABRB3 GALNT14 GALNT18 GSE1 HS3ST5 HUNK IGDCC3 IGSF11 KALRN KCND3 KLF7 LAMC1 LDLRAD4 LRCH1 LZTS1 MAML3 MAP2 MAP4K4 MEIS3 MYT1L NAV1 NCAN NFASC NFIA NFIB NKAIN1 NRCAM NRXN1 PAK3 PARM1 PBX4 PCBP3 PDE9A PGBD5 PPM1L PRKX PTPRS RASGEF1B RBFOX3 RGMB RHBDL3 RIPOR2 RND3 ROBO2 SCARB2 SEMA6A SETBP1 SHB SHF SLC17A6 SLC22A23 SLC24A3 SLIT1 SMAD9 SORBS2 SRGAP1 SRRM4 ST18 STMN2 SUSD6 TCF12 TCF4 TGFBR1 TMEM163 TP53I11 TRAK1 TSPAN18 UNC13C WDFY3 ZBTB46 ZEB1 ZNF536
Column: jciinsight-10-194445-s129.xlsx-7-gene

Genes (70): ADCY5 ANKRD44 ANO4 ARFGEF3 ARPP21 ASTN2 B3GAT1 BCL11B BRINP1 CACNA1A CACNA1B CACNA1D CADM2 CELF5 CNIH3 CNTN1 CTTNBP2 DAB1 DOK6 DSCAML1 DYNC1I1 EPB41L1 ERC2 FBXL2 GABRG2 GAREM1 GRIA3 GRIK4 GRIN2B HECW1 HERC3 HIVEP3 HS3ST4 JAKMIP1 KCNB2 KCNMB2 KCNQ5 KIRREL3 KLHL29 LMO3 MTMR7 NALF1 NEO1 NYAP2 OPCML PAK5 PCLO PHACTR3 PLEKHA6 PLPPR5 PTPRG RABGAP1L RBFOX1 RGS6 RGS7 RYR2 SEMA3A SH3GL2 SH3PXD2A SH3RF3 SLC24A2 SLC4A10 SLC8A1 SPTBN4 ST3GAL1 ST7 SYT16 TCF20 TRPM3 VLDLR
Column: jciinsight-10-194445-s129.xlsx-8-gene

Genes (209): AASS ABAT ABCC4 ADAM9 ADAMTS6 ADGRA3 ADGRB3 ADGRV1 AKAP13 AMZ2 ANKRD6 APCDD1 ASPH ATP9B BICC1 BMP7 BMPR1A BMPR1B BOC CACHD1 CALD1 CDH2 CDK6 CELSR1 CFAP44 CHD9 CIBAR1 CNN3 COL11A1 COL27A1 COL4A5 COL4A6 COMMD10 CPNE2 CREB5 CSTPP1 CTNNA1 CTPS2 CYYR1 DARS1 DDAH1 DENND2B DHX32 DLG1 DNMT3A DOCK1 DOK5 DRC8 DTX4 EEPD1 EGR1 ELP4 ERBIN ETV1 EXT1 FAM135A FAM227B FAT3 FBN2 FBXL7 FGFR2 FOXK1 FOXP1 FUT9 FYCO1 GLI2 GLI3 GLIS3 GNG12 GPC4 GPCPD1 GPM6B GRIP2 GULP1 HEG1 HIBCH HMGA2 HS6ST2 IGF2BP2 IL6ST IQCK IQGAP2 ITGA6 ITGAV ITGB8 KCNK10 KIAA1671 KIF13A L3MBTL4 LAPTM4B LDLR LDLRAD3 LEF1 LIFR LIMA1 LIX1 LMF1 LPP LRIG1 LRIG3 LRP4 LRRC1 MAP2K6 MAP4 MBNL2 MEGF10 MKLN1 MPDZ MRC2 MRPS28 MSI1 MSI2 MSRB3 MYO1E NAALADL2 NCALD NCKAP5 NEDD1 NEDD9 NOTCH1 NOTCH2 NOX4 OSBPL1A OTUD7B PARD3 PARD3B PAWR PAX6 PAXBP1 PDLIM5 PHACTR2 PLAG1 PLCH1 PLEKHA7 PLEKHG1 PLEKHG4B PON2 PRDM16 PRELID2 PRKD1 PRKD3 PRKDC PSAT1 PTAR1 PTN PTPRZ1 PUS7 QKI RAB8B RAD51B RANBP9 RAP1B RAVER2 REPS1 RFX2 RFX4 RGMA RNF213 SAMD4A SASH1 SCAF11 SDK2 SETBP1 SFXN5 SH3RF1 SHC3 SHROOM2 SHROOM3 SKA2 SLC1A3 SOX6 SPAG16 SPATA13 SPATS2L STIM2 STK3 STK33 STK39 STON2 STOX1 SUCLG2 SVIL TBL1X TBL1Y TEAD2 TET1 THSD4 TMEM65 TMTC1 TNC TNFRSF19 TRDMT1 TRIM24 TRPS1 TTC23 TTC8 UST UTRN VCL VPS37B WDR27 WDR35 YAP1 ZBTB20 ZFHX4 ZFP36L1 ZMAT1 ZNF43 ZNF516
Column: jciinsight-10-194445-s129.xlsx-9-gene

Genes (214): ABAT ADGRV1 AFDN AFG2A AGO1 AIM2 ANLN ATAD2 ATRNL1 BARD1 BCL7A BLM BRCA1 BRIP1 BUB1B C21orf58 CBFA2T2 CCDC15 CCDC150 CCDC88C CCND2 CDC14A CDC45 CDKAL1 CECR2 CENPK CENPU CEP128 CEP152 CEP97 CHAF1A CHD7 CIP2A CIT CLSPN COL4A2 CORO1C CPLX2 CRB1 CRYBG3 CUL1 CUX1 DACH1 DCP2 DCUN1D2 DERA DHTKD1 DIAPH3 DISP3 DNA2 DTL E2F1 E2F3 E2F7 EBF2 ELP4 EPB41 EPHA3 EPHB2 EXO1 EYA2 EZH2 EZR FANCA FANCD2 FANCI FBLN1 FLVCR1 FOXN2 FOXN3 FRYL FYN GALNT18 GEN1 GLI2 GSE1 H2AZ2 HACE1 HELLS IGF2BP3 IVNS1ABP JAM2 JARID2 KALRN KCNH8 KCNN1 KCNQ3 KIF11 KIF18B KLHDC8A KLHL25 KNL1 KNTC1 LDLRAD3 LIMD1 LIN9 LRRN1 LYPD6 LZTS1 MAGI1 MAN2A1 MAP4K4 MAPKAPK2 MCM10 MCM6 MELK MIB1 MIS18BP1 MMS22L MPHOSPH9 MSI1 MTAP MTCL1 MYO10 MYO1B NCAPG2 NCOA1 NDUFAF6 NEURL1B NEUROD4 NOTCH1 NSD2 NXN OXCT1 PAK3 PARD3 PARPBP PAX3 PDE4D PDGFD PELI1 PGBD5 PHC2 PHF21B PHLDB2 PIAS1 PLCB1 PLXNA2 POLA1 POLA2 POLE POLQ PPP1R14C PRDM5 PRIM2 PRMT8 PRTFDC1 PSD3 QSER1 RBL1 RBPJ RDX RFC3 RFWD3 RHBDL3 RMI1 RRM1 RRM2 RTKN2 RTTN RYR3 SDC2 SETBP1 SIPA1L2 SLAIN1 SLC4A4 SLC4A7 SLC6A15 SMAD3 SMARCC1 SPSB4 SRRM4 ST18 STAG1 STARD9 STXBP6 SV2C SVIL SYNE2 TBC1D5 TCF12 TCF4 TEAD1 TFDP2 THRB TIMELESS TJP2 TLK1 TMEM123 TMEM131L TMPO TOP2A TOX3 USP13 USP45 VASH2 WDR76 XRCC2 XRCC5 ZBTB18 ZC3H12C ZEB1 ZGRF1 ZHX2 ZMAT4 ZMIZ1 ZNF367 ZNF423 ZNF43 ZNF536 ZNF704 ZNF730 ZNF804A ZNF90
Column: jciinsight-10-194445-s129.xlsx-10-gene

Genes (177): ABCA5 ADCY1 ADCY2 ADGRL2 ADGRL3 AFF2 AHCYL2 AJAP1 ANK2 APBA1 ARFGEF3 ARHGAP6 ARRB1 ARSB ASTN1 ASXL3 ATP2B2 ATP8A1 AUTS2 BCL11A BMAL2 BRINP2 CA8 CACNA1G CACNA2D2 CACNB4 CACNG2 CDH11 CDH12 CDH8 CELF4 CHL1 CHN2 CHST11 CNR1 CNTN4 CNTN5 CNTNAP4 CNTNAP5 COPG2 CPEB3 CSAD CSGALNACT1 CSMD1 CSMD3 DCLK1 DIPK2A DIRAS2 DNAH1 DNER EBF3 EPB41L1 EPHA4 EPHA5 EPHA7 ESRRB ESRRG EXOC6B FAM13C FCHSD2 FER FGD6 FLRT2 FOXP2 FOXP4 FRAS1 FRMD4A FRMD4B FSTL5 GAD1 GAD2 GDPD1 GFRA1 GLRA2 GNAL GPHN GPR137C GRID1 GRM7 HMGCLL1 HS6ST3 KCNIP1 KCNMA1 KCNQ3 KCTD1 KIF26B KLHL1 LHFPL2 LINC02798 LINGO2 LIPA LPGAT1 LRFN5 LRRC3B LYPD1 MACROD2 ME3 MEF2C MEST MICAL3 NEGR1 NELL1 NPAS3 NRG1 NRP2 NRXN1 NTM NUP93 OSBP2 PBX3 PCDH15 PCLO PDE4D PID1 PPFIA2 PPFIBP1 PRKAR2B PRKG1 PTGER3 PTPRE PTPRM RAB3C RAD18 RAPGEF5 RAPH1 RASGEF1B RBMS1 RBMS3 REEP1 RIMS1 RUNDC3B SCAMP1 SCN2A SCN3A SCN3B SEMA3D SEMA6D SGIP1 SH3KBP1 SH3RF1 SHANK2 SIAH3 SKOR2 SLC1A1 SLC23A2 SLC35F3 SLC41A2 SLIT2 SLITRK5 SORBS2 SPOCK3 SRGAP2 ST8SIA4 SYN2 SYN3 SYT14 SYT16 TAF4B TARBP1 TFAP2A TMEM117 TMTC2 TNIK TOX TRPC3 TXNDC16 UBASH3B UBE2E2 UNC5C VAV3 VCAN VSTM2A XKR4 ZC3H12C ZNF385D ZNF608 ZNF618
Column: jciinsight-10-194445-s129.xlsx-11-gene

Genes (133): ADGRL3 ALK BRINP3 CACNA1B CACNG2 CADPS2 CCDC85A CDH13 CDH7 CHD5 CHL1 CHRM3 CHSY3 CLMP CNTN1 CNTN5 CNTNAP2 CNTNAP5 COL25A1 COL26A1 CPEB2 CRIM1 CSMD3 DACH2 DNAJC6 DNM3 DOCK4 DPF3 DSCAML1 EBF1 ELAVL2 EML6 EPB41L4A EPB41L4B EPHA6 ERC2 ESRRG FGF12 FGF14 FRAS1 FRMPD4 FRY FSTL4 GALNT17 GALNT7 GALNTL6 GLRA2 GRIK2 GRIN2B GRIN3A GRM1 GRM5 HS3ST5 IL1RAPL2 IQCJ-SCHIP1 KCND2 KCNH1 KHDRBS3 KIRREL3 KLF12 KLHL29 LHFPL3 LINGO2 LRFN2 LRFN5 LRMDA LRP1B LRRN2 LRRTM4 LUZP2 MARCHF4 MDGA2 MEIS1 MYT1L NALF1 NAV3 NKAIN2 NRG1 NRG2 NRXN1 NXPH1 OLFM3 OXR1 PARP8 PCBP3 PCDH9 PCLO PDZD2 PDZRN4 PLCB4 PLD5 PPFIA2 PPP3CA PRICKLE2 PRKCB PTPRD RAB3C RBMS3 RELN RGMB RIMS1 RIMS2 RIPOR2 RYR2 RYR3 SAMD12 SAMD3 SEMA6D SGCD SGCZ SGK1 SLC41A2 SLC8A1 SNTG1 SORCS2 SPOCK1 STK32B SVEP1 SVOP SYN2 SYN3 SYNE1 TAFA5 TENM2 THSD7B TMEFF2 TMEM178A UBASH3B UNC13C UNC5C ZNF385B ZNF521 ZNF804B
Column: jciinsight-10-194445-s129.xlsx-12-gene

Genes (239): ABAT ABCA1 ABTB3 ACSL6 ADAMTS12 ADAMTS6 ADAMTSL1 ADGRV1 ADK AKAP13 ALK ANKFN1 ANKRD6 ANKS1B AOPEP ARHGEF4 ARID5B ATP10B ATP1A2 BCL2 BMPR1B BOC CACNB2 CCDC102B CCDC191 CDC14A CDH20 CDH8 CDK6 CFAP54 CFAP92 CHST3 CLIP1 COBL COL11A1 COL23A1 COL24A1 CRB2 CRISPLD1 CSMD3 CSTPP1 CTNNA3 CYP26B1 DDAH1 DENND2B DHX32 DNAH7 DNAI1 DOCK1 DOCK10 DOCK5 DTWD2 DTX4 DYNC2H1 EDNRB EFCC1 ELMO1 ENOSF1 ENPP2 EPHB2 EPS15 FANK1 FGFR1 FIGN FNDC3B FOXK1 FRY FSTL1 FUT8 GABRG3 GLDC GLIS3 GPM6B GPRC5B GRAMD1B GREB1L GRID2 GRM1 HEATR5A HS6ST1 IGSF11 ILDR2 INTU IQCH IQCK ITGB5 ITGB8 JAG1 JAM2 KCNH8 KCNK10 KIF13B KIRREL2 KLHL13 LAMA2 LGR4 LHFPL6 LIFR LIMCH1 LPP LRIG1 LRP2 LRP4 LRRC4C MAML2 MAMLD1 MAN2A1 MAP4 MAPK10 MARCHF3 MCC MEGF10 MEIS1 MOXD1 MXI1 MYO16 MYO1E NACC2 NBPF14 NCKAP5 NDST3 NEDD9 NES NF1 NIBAN1 NOS1AP NOTCH2 NOTCH3 NPAS3 NTN1 NTRK2 NXN OSBPL1A PACRG PAG1 PARD3 PARD3B PAX3 PAX7 PCSK5 PCYT1B PDE4B PDLIM3 PDLIM5 PDZRN3 PEAK1 PGCKA1 PGM5 PIEZO2 PLA2G4A PLAGL1 PLCE1 PLCH1 PLEKHG1 PLPP3 PPM1H PPP1R14C PRDM16 PREX1 PREX2 PRR16 PRR5L PTCH1 PTN PTPN13 PTPRM QKI RB1 RFTN2 RFX3 RFX4 RGMA RGS20 RGS3 RHBDL3 RHOBTB1 RHOJ ROR1 RORA RREB1 SAMD4A SCN1A SDK1 SDK2 SEMA5B SEMA6A SERPINI2 SGMS1 SH3BP4 SHROOM3 SHROOM4 SLC1A3 SLC35F1 SLC4A4 SMOC1 SMOC2 SNX25 SORBS1 SOX13 SPATA13 SPATA6 ST8SIA1 STK3 STK33 STK39 STXBP3 SUCLG2 SYT9 TAFA1 TANC1 TEX9 THSD4 TLE1 TLL1 TLL2 TMEM65 TMTC2 TNS3 TRAK1 TRAM2 TRPC4 TSC22D1 TTC8 TTYH2 ULK4 UST UTRN VCAN VCL VEPH1 WDR49 WLS WNT7B YAP1 ZEB2 ZNF19 ZNF423 ZNF536 ZNF69
Column: jciinsight-10-194445-s129.xlsx-13-gene

Genes (120): ACAT2 ADD2 AFDN AKNA AUTS2 B3GALT1 BASP1 CACNA2D1 CDCA7 CDH6 CRB1 CRYBG3 CTNNA1 DACH2 DCBLD2 DENND1A DENND1B DPYD DPYSL3 DST EYA2 FBXL7 FOXO1 FUT9 GABRB3 GAP43 GNAI1 GREM2 GRIA4 IGFBPL1 IRS2 ITGAV JAZF1 KALRN KCNB2 KCNIP4 KCNQ3 KLHDC8A LEMD1 LHX2 LHX9 LRRC7 LSAMP LUZP2 MAGI2 MAML3 MAP1B MAP3K20 MAP6 MARCHF11 MPPED2 MTUS2 MYO1B MYRIP NCALD NCAM1 NCAPG2 NDST3 NEK7 NELL2 NLGN1 NR5A2 PAM PARD3 PARM1 PBX1 PCCA PCDH11X PCDH11Y PCSK2 PDIA5 PDZRN4 PEX5L PHTF1 PID1 PLCB1 POU3F2 POU6F2 PRUNE2 PTBP2 PTPRN2 RALYL RASGEF1B RASSF8 RNASEH2B RNF220 ROBO1 ROBO2 ROR2 RSRC1 RUNX1T1 SCN9A SEMA5B SH3RF3 SHOX2 SLC1A2 SLC25A48 SLC35F3 SLC44A5 SORCS1 SORCS2 SOX5 SP3 SPATS2L SPOCK1 ST18 STXBP5L SYNE2 TCF7L2 TEAD1 TENM2 TMTC4 TRIM2 TSHZ3 TSPAN5 TSPAN7 WLS XPR1 ZFHX3 ZNF292
Column: jciinsight-10-194445-s129.xlsx-14-gene

Genes (48): ADARB2 ALK CACNA2D3 CAMTA1 CCDC85A CDH13 CELF4 CHN2 CNTNAP2 CTNNA2 DNER DSCAML1 FGF12 GAD1 GAD2 GNA14 GPR158 INPP4B KIRREL3 KLF12 LAMP5 LINGO2 LSAMP MMP16 MYT1L NKAIN1 NMNAT2 NRXN3 NXPH1 PAX2 PAX8 PCDH9 PKNOX2 PRKCB PTPRG RIMBP2 RIMS1 RIMS2 RIPOR2 RYR3 SGCD SGIP1 SLC6A5 STK32B THSD7B TNR TRHDE ZNF385B
Column: jciinsight-10-194445-s129.xlsx-15-gene

Genes (133): ADAMTS6 ADGRB3 ANGPT1 APCDD1 ASTN1 BARHL2 BMP7 BMPR1B BRINP2 BRINP3 BTN2A2 CACHD1 CDH2 CDH8 CELSR1 CEP112 CFAP210 COL11A1 CPAMD8 CPNE8 DAB1 DCBLD2 DIAPH2 DNAJC24 DOCK1 EML1 EPS15 ERBB4 EVC FANK1 FAT3 FAT4 FBXL7 GLI2 GNB4 GPM6B GREB1 GRID2 GRIK1 HS3ST4 HS6ST1 ITGA2 KIF14 KIF1B KLHL4 LDB2 LDLRAD3 LHFPL6 LOC400499 LRRC7 MAP7 MCC MECOM MGAT4C MGST1 MRC2 NAALADL2 NECTIN3 NELL2 NLGN1 NOX4 NPAS3 NR2E1 NR6A1 NTNG1 NUAK1 ODAD2 OSTM1 OTX1 OTX2 PACRG PAPPA PARP4 PCSK5 PDZRN3 PDZRN4 PGM5 PHACTR2 PLAGL1 PLD1 POU6F2 PRELID2 PRKD1 PTCH1 PTCHD1 PTPRZ1 QKI RASAL2 RBM47 RBPMS REV3L RFX4 RGMA RSPO1 RSPO2 SDC2 SDK1 SDK2 SEMA5B SHROOM3 SLC2A1 SLC44A5 SLF1 SNX7 SORCS1 SORCS2 SOX2 SOX5 SPAG16 SPATA13 SPATS2L STK3 STK39 TAFA4 TCF7L2 THSD4 TLL2 TMEM132C TMTC2 TOX2 TRIM24 TRPS1 VAT1L VEPH1 VIT WEE1 WLS WNT4 WNT7A WNT7B YAP1 ZNF536 ZNRF3
Column: jciinsight-10-194445-s129.xlsx-16-gene

Genes (68): ABTB2 ADAMTS19 APOLD1 ASCC3 ASPM ATAD2 ATRNL1 BRIP1 CADPS CCDC150 CCDC18 CCSER1 CDH4 CDH8 CDK5RAP2 CENPE CENPF CENPI CEP128 CEP192 CIT CKAP5 DCC DIAPH3 DLG2 FANCI GALNT14 GPC6 GRB10 HDAC9 KALRN KCNQ5 KLHL1 LHFPL3 LPAR1 LTBP1 MDM2 MED12L MEIS2 MELK MKI67 MT-ND4 NAALADL2 NCAPG NHSL1 NRG1 PDE4B PHACTR1 PKIB PLCB1 POLA1 POLQ PRUNE2 PTCHD4 RASAL2 RGS6 ROBO1 RORA RRM2 SCUBE1 SEL1L3 SEPTIN9 SEZ6L SOX6 ST6GALNAC5 TNFRSF10B TOP2A ZNF608
Column: jciinsight-10-194445-s130.xlsx-Sheet1-gene

Genes (1326): AASS ABAT ABCC4 ABCC8 ABCD2 ABHD6 ABLIM1 ABLIM3 ABTB2 ABTB3 ACTR3B ACVR1 ACVR1B ACVR2A ADAM22 ADAMTS18 ADAMTS19 ADAMTS20 ADAMTS3 ADAMTS9 ADAMTSL1 ADARB2 ADCY1 ADCY2 ADCY8 ADCYAP1 ADCYAP1R1 ADGRB3 ADGRL2 ADGRL3 ADGRV1 AFAP1 AFDN AFF1 AFF2 AFF3 AGAP1 AGBL4 AGO3 AGTPBP1 AHDC1 AHI1 AIM2 AKAP13 AKAP6 ALCAM ALK AMOTL1 AMPH ANGEL2 ANGPT1 ANK3 ANKEF1 ANKRD28 ANKRD30BL ANKRD33B ANKRD44 ANKRD55 ANKRD6 ANKS1B ANLN ANO2 ANO4 ANO5 ANOS1 APBB2 APC2 APCDD1 APOLD1 APP ARFGEF3 ARG2 ARHGAP12 ARHGAP19 ARHGAP20 ARHGAP21 ARHGAP24 ARHGAP26 ARHGAP28 ARHGAP32 ARHGAP33 ARHGAP35 ARHGAP44 ARHGEF10L ARHGEF7 ARID1B ARID5B ARIH1 ARK2C ARMC2 ARNT2 ARPP21 ARX ASAP1 ASCC3 ASIC2 ASPM ASTN2 ASXL3 ATF4 ATG10 ATOH8 ATP1B1 ATP2B2 ATP2B4 ATP2C2 AUTS2 AXIN2 B3GALT1 B3GAT1 B3GAT2 B3GLCT BACH2 BAIAP3 BARD1 BARHL1 BAZ2B BBOF1 BCAT1 BCL11A BCL11B BDH1 BICD1 BLM BMP5 BMP7 BOC BRINP1 BRINP3 BRIP1 BTBD3 BUB1 BUB1B BUB3 C1orf21 C5orf15 CA10 CA12 CACNA1A CACNA1D CACNA1E CACNA1G CACNA2D1 CACNA2D3 CACNB4 CACNG3 CACNG4 CACNG8 CADM1 CADPS CADPS2 CALCRL CAMK4 CAMTA1 CAP2 CARMIL1 CASD1 CASZ1 CBLB CBR4 CCDC102B CCDC138 CCDC150 CCDC171 CCDC18 CCDC59 CCDC85A CCN2 CCND2 CCSER1 CDC42BPA CDCA2 CDH11 CDH12 CDH13 CDH18 CDH20 CDH23 CDH4 CDH6 CDH8 CDH9 CDHR3 CDIN1 CDK14 CDK5RAP2 CDK6 CDKL5 CDON CELF2 CELF4 CELSR1 CEMIP CENPE CENPF CENPI CEP112 CEP128 CEP135 CEP152 CEP192 CEP97 CERS6 CFAP54 CFAP92 CHD3 CHD6 CHD9 CHL1 CHN1 CHN2 CHODL CHRM2 CHRM3 CHRNA4 CHST1 CHST15 CHST8 CHSY1 CIP2A CIT CKAP5 CLIP1 CLMP CLSTN2 CLVS1 CLYBL CMIP CNIH3 CNKSR2 CNTLN CNTN1 CNTN2 CNTN4 CNTN5 CNTN6 CNTNAP2 CNTNAP3B CNTNAP4 CNTNAP5 COBL COL1A2 COL23A1 COL24A1 COL25A1 COL26A1 COL4A5 COL4A6 COL5A2 COLEC12 COPG2 CORO2B COTL1 CPE CPLX2 CPNE8 CRABP1 CRACD CRB1 CREB5 CRIM1 CRISPLD1 CRTAC1 CRYBG3 CSMD2 CSMD3 CSRNP3 CTCF CTDSPL2 CTNNA2 CTNND2 CTTN CTTNBP2 CUX1 CUX2 CXADR CXCR4 CXXC4 CXXC5 CYP46A1 CYRIA CYYR1 DAAM1 DAB1 DAB2 DACH1 DACH2 DAP DCBLD2 DCC DCLK2 DCUN1D2 DDB2 DDX27 DEDD DENND1A DENND1B DEPDC1B DGKB DGKG DIAPH2 DIAPH3 DIPK2A DISC1 DIXDC1 DLG2 DLGAP1 DMD DNAH14 DNAJC1 DNER DNM3 DNMT3B DNTTIP1 DOCK10 DOCK11 DOCK9 DOK5 DOK6 DOP1B DPF3 DPP10 DPP6 DPY19L1 DPYD DPYSL3 DRAXIN DSCAML1 DSE DST DTNA DUSP4 DYNC1I1 DYNC2I1 EBF1 EBF2 EBF3 ECT2 EDIL3 EDNRB EEPD1 EFCC1 EFNA5 EFNB2 EGFR ELAPOR1 ELAPOR2 ELAVL2 ELAVL4 ELMO1 ELN ELOVL2 EML1 EML4 EML5 EML6 EMX1 EMX2 ENOX1 ENPP2 EPB41 EPB41L1 EPB41L3 EPB41L4A EPB41L4B EPHA3 EPHA4 EPHA5 EPHA6 EPHA7 EPHB1 EPHB2 EPS8 ERBB4 ERBIN ERC1 ERLIN1 ESRRG EXO1 EXT1 EYA2 EYS FAM107B FAM13A FAM13B FAM13C FAM171B FAM222A FANCI FANK1 FAR2 FARS2 FAT4 FBLN7 FBN1 FBN2 FBXL7 FGD4 FGD6 FGF12 FGF13 FGF14 FHOD3 FIGN FIRRM FLNB FLNC FMN2 FN1 FOXG1 FOXM1 FOXP1 FOXP2 FOXP4 FRAS1 FREM1 FREM2 FRMD3 FRMD4A FRMD5 FRMPD3 FRZB FSIP1 FSTL4 FSTL5 FUT8 FUT9 FXYD6 G2E3 GABBR2 GABRG3 GALNT10 GALNT14 GALNT16 GALNT17 GALNT18 GALNT7 GALNTL6 GAP43 GAREM1 GARNL3 GAS2L3 GFRA1 GLI3 GLP1R GLRA1 GLRA2 GNA14 GNG2 GNL3 GPC3 GPC5 GPC6 GPHN GPM6A GPM6B GPR156 GPRIN3 GREB1 GREB1L GREM2 GRIA1 GRIA2 GRIA3 GRIA4 GRID2 GRIK1 GRIK2 GRIK3 GRIN2A GRIN2B GRIN3A GRIP2 GRM1 GRM5 GRM7 GRM8 GSE1 GTSE1 GUCY1A2 GULP1 GXYLT1 H2AC6 H2BC6 HABP4 HACD3 HCRTR2 HDAC4 HDAC9 HECTD2 HECW1 HEPH HERC3 HFM1 HHIP HIBADH HIPK2 HIVEP2 HIVEP3 HMCN1 HMGA2 HOXB3 HS3ST3A1 HS3ST3B1 HS3ST4 HS3ST5 HS6ST2 HS6ST3 HSPA5 HSPD1 HUNK HYCC1 IBA57 IGDCC3 IGDCC4 IGF1R IGF2 IGF2BP2 IGSF21 IGSF9B IL17RD IL1RAPL1 IL1RAPL2 IL33 ILDR2 INCENP INPP4B INSYN2B IQCH IQCJ-SCHIP1 IQGAP2 ITGA2 ITGA4 ITGA6 ITGAV ITGB8 ITPR1 ITSN1 JADE3 JAG1 JAM3 JARID2 JPH1 KALRN KANK1 KAT2B KAZN KCNB2 KCNC2 KCND2 KCNG1 KCNG2 KCNH1 KCNH7 KCNH8 KCNIP1 KCNJ3 KCNJ6 KCNK10 KCNN2 KCNN3 KCNQ3 KCNQ5 KCTD1 KCTD16 KDM3A KHDRBS2 KHDRBS3 KIAA0319 KIAA1958 KIF11 KIF14 KIF18A KIF18B KIF20B KIF24 KIF26B KIF2C KIF4A KIF5C KIFC2 KIRREL2 KIRREL3 KIT KLF12 KLHDC8A KLHL1 KLHL25 KLHL29 KLHL32 KLHL35 KLHL4 KMT2C KNL1 KREMEN1 L3MBTL4 LAMA1 LAMA2 LAMA4 LARGE1 LCORL LDLRAD3 LDLRAD4 LEF1 LEMD1 LETM2 LGR4 LHFPL3 LHFPL6 LHX2 LIMCH1 LIMS1 LIN7A LINGO2 LMNA LMO1 LMO3 LMO7 LNPK LPP LRBA LRFN5 LRIG3 LRP1B LRP2 LRP8 LRRC37B LRRC3B LRRC4C LRRC7 LRRC8B LRRC8D LRRIQ1 LRRN1 LRRN3 LRRTM3 LRRTM4 LSAMP LTBP1 LUZP2 LZTS1 MAFF MAGI1 MAGI2 MAGI3 MAL2 MAML2 MAML3 MAN1A1 MAN1C1 MAN2A1 MAP1B MAP2 MAP2K5 MAP3K13 MAP6 MAPK10 MAPK4 MARCHF1 MARCHF11 MARCHF4 MARK1 MAST2 MAST4 MBNL3 MCC MCF2L2 MCTP1 MDGA2 MECOM MED13L MED7 MEF2C MEIS1 MEIS2 MELK MERTK MEST MFAP3 MGAT4C MGAT5 MGLL MGST1 MICAL2 MICAL3 MIPOL1 MIS18BP1 MKI67 MLIP MLLT10 MLLT3 MMP16 MMRN1 MN1 MOB1B MOB3B MOXD1 MPPED1 MPPED2 MRC2 MSI2 MSRA MTA3 MTCL1 MTMR7 MTUS2 MVB12B MYO10 MYO16 MYO18B MYO1B MYO1E MYO5B MYRIP MYT1L NAALADL2 NALF1 NAV2 NAV3 NBEA NCALD NCAM1 NCAM2 NCAN NCAPG NCAPG2 NCKAP5 NCOA7 NCOR2 NDC80 NDRG1 NDST3 NDST4 NEB NEBL NECTIN3 NEDD4L NEFM NEGR1 NEK6 NELL1 NELL2 NEO1 NES NETO1 NEURL1B NEUROD2 NEXMIF NFASC NFIA NFIB NFIC NFIX NHS NHSL1 NIBAN1 NIN NKAIN2 NKAIN3 NKD1 NLGN1 NLGN4X NLN NME7 NMNAT2 NOTCH2 NOVA1 NPAS3 NPHP1 NPHP4 NR2F1 NR2F2 NR4A3 NRCAM NRF1 NRG1 NRG3 NRP1 NRXN1 NRXN3 NSD2 NTM NTN1 NTNG1 NTRK2 NTRK3 NUAK1 NUF2 NUP93 NUSAP1 NXN NXPH1 NYAP2 OCA2 ODF2 OGDHL OLFM3 ONECUT1 ONECUT2 OPCML OPHN1 OR51B5 OSBP2 OSBPL10 OSBPL1A OSBPL3 OTX2 OXR1 PACRG PAK1 PAK5 PALLD PALM2AKAP2 PAM PAPOLA PAPPA2 PARD3 PARM1 PARPBP PAX2 PAX3 PAX5 PAX6 PAX7 PBX1 PBX3 PCBP1 PCBP3 PCCA PCDH10 PCDH15 PCDH17 PCDH7 PCDH9 PCGF5 PCNX1 PCNX2 PCSK5 PDE1A PDE1C PDE2A PDE3A PDE3B PDE4D PDE8A PDGFC PDLIM5 PDPN PDZD2 PDZRN3 PDZRN4 PEAK1 PEG3 PELI1 PELI2 PFDN5 PGAP1 PGAP4 PGBD5 PGK1 PGM5 PHACTR1 PHACTR3 PHF6 PHIP PHLDA1 PHLPP1 PHLPP2 PIAS1 PID1 PIEZO2 PIGU PIP4K2A PITPNC1 PKHD1 PKNOX2 PLAAT1 PLAGL1 PLCB1 PLCB4 PLCE1 PLCH1 PLCL1 PLCZ1 PLD5 PLEKHA6 PLEKHA7 PLEKHG1 PLPPR4 PLRG1 PLXDC2 PLXNA2 PLXNA4 PLXNC1 PNMA3 PNMA8A POFUT2 POLA2 POLQ POLR2F POTEF POU3F2 POU6F2 PPID PPM1H PPP1R14C PPP2R1B PPP2R2B PPP2R2C PPP3CA PRC1 PRDM13 PRDM16 PREX1 PREX2 PRICKLE1 PRICKLE2 PRKCA PRKCB PRKCE PRKD1 PRMT8 PROM1 PRPSAP1 PRR11 PRR16 PRSS23 PRTG PSD3 PTCH1 PTCHD4 PTGFRN PTN PTPN13 PTPN4 PTPRD PTPRG PTPRM PTPRN2 PTPRO PTPRT PTPRZ1 QTMAN R3HDM1 RAB11FIP2 RAB27B RAB37 RAB3C RAB3GAP2 RAB3IP RAB8B RABGAP1L RACGAP1 RAI1 RAI14 RALGAPA2 RALYL RAP2A RAPGEF2 RAPGEF5 RAPH1 RARB RASGEF1B RASGRP1 RASSF8 RBFOX1 RBFOX3 RBM20 RBMS1 RBMS3 RBPMS RCAN1 RCAN2 RDX RELN RERE RERGL REV3L RFFL RFTN2 RFX3 RFX4 RGL1 RGMB RGS20 RGS3 RGS6 RGS7 RHBDL3 RHOBTB3 RHOJ RHOXF1 RIMBP2 RIMS1 RIMS2 RIN2 RIT2 RND3 RNF144A RNF152 RNF182 RNF220 ROBO1 ROBO2 ROBO3 ROR1 ROR2 RORA RPS27L RPS6KA5 RRM2 RSPO2 RSPO3 RSPO4 RTKN2 RTN1 RTTN RUFY3 RUNX1T1 RWDD1 RYR1 RYR2 RYR3 SAE1 SALL1 SAMD3 SAMD4A SAMD5 SASH1 SATB2 SAXO6 SCAI SCARB1 SCLT1 SCMH1 SCN1A SCN3A SCN8A SCN9A SCUBE1 SDC2 SDK1 SDK2 SEL1L3 SEMA3A SEMA3C SEMA3D SEMA4D SEMA5A SEMA6A SEMA6D SEPTIN10 SEPTIN9 SERINC5 SESN3 SETBP1 SETX SEZ6 SEZ6L SFMBT2 SFXN5 SGCD SGCZ SH3BP4 SH3BP5 SH3GL2 SH3KBP1 SHANK2 SHB SHC2 SHC3 SHISA6 SHOX2 SHROOM3 SHROOM4 SHTN1 SIAH3 SIPA1L1 SIPA1L2 SKAP2 SLA SLC12A2 SLC17A7 SLC1A2 SLC1A3 SLC22A15 SLC22A23 SLC24A2 SLC24A3 SLC25A21 SLC25A32 SLC25A48 SLC26A4 SLC2A1 SLC2A13 SLC30A8 SLC35F1 SLC35F3 SLC35F4 SLC36A1 SLC44A5 SLC4A10 SLC4A4 SLC7A14 SLC8A1 SLCO3A1 SLCO5A1 SLF1 SLIT1 SLIT2 SLIT3 SLITRK1 SMAD3 SMARCA2 SMCO4 SMOC1 SNCAIP SNRPN SNTG1 SNX25 SOBP SORBS2 SORCS1 SORCS2 SORCS3 SORL1 SOX13 SOX5 SOX6 SPARCL1 SPART SPATA13 SPATA6 SPATS2L SPHKAP SPIRE1 SPOCK1 SPOCK3 SPON1 SPTBN4 SRGAP1 SRGAP2 SRGAP2B SS18 SSBP2 SSBP3 ST18 ST3GAL1 ST6GAL2 ST6GALNAC3 ST6GALNAC5 ST8SIA4 STARD13 STK17A STK32B STK33 STMN2 STON2 STOX1 STOX2 STX18 STXBP5L STXBP6 SULF2 SV2C SVIL SYCP2L SYN2 SYN3 SYNDIG1 SYNE2 SYNJ2 SYT1 SYT16 SYT2 SYT9 TACC2 TACC3 TACR3 TAF3 TAFA1 TAFA2 TAFA4 TAGLN3 TANC2 TBC1D1 TBC1D9 TBL1X TBR1 TCF12 TCF4 TCF7L2 TEAD1 TECPR2 TENM1 TENM2 TENM3 TENM4 TENT4A TENT5A TET2 TFAP2A TFAP2B TGFB2 TGFBR3 THAP1 THRB THSD4 THSD7A THSD7B TIAM1 TIAM2 TICRR TLE1 TLL1 TLL2 TLN2 TMEFF1 TMEFF2 TMEM108 TMEM132B TMEM132C TMEM132D TMEM163 TMEM178B TMEM196 TMOD3 TMPO TMTC1 TMTC2 TMTC4 TNFRSF19 TNIK TNPO3 TNS1 TOP2A TOX TOX2 TOX3 TPX2 TRABD2B TRIM67 TRPC3 TRPC4 TRPM3 TSC22D1 TSHZ1 TSHZ2 TSPAN5 TTC28 TTC39C TTN TUBA1C TVP23C UBE2E2 UBE2E3 ULK4 UNC13B UNC13C UNC5B UNC5C UNC5D USP13 USP53 UST UXS1 VAV3 VCL VEGFC VGLL3 VLDLR VRK1 VSNL1 VWC2L WDR49 WDR62 WHRN WLS WNT5A WNT5B WNT7A WNT7B WSCD2 WTIP WWC2 WWC3 WWTR1 XKR4 XPR1 XRRA1 ZBTB18 ZBTB20 ZBTB7C ZC2HC1A ZC3H12C ZC4H2 ZDHHC13 ZEB1 ZEB2 ZFHX3 ZFHX4 ZFPM2 ZHX2 ZIC1 ZIC2 ZIC3 ZIC4 ZIM2 ZMAT3 ZMAT4 ZNF292 ZNF316 ZNF385D ZNF423 ZNF438 ZNF461 ZNF462 ZNF521 ZNF536 ZNF608 ZNF618 ZNF704 ZNF804A ZNF804B ZNRF3 ZSWIM6
Column: jciinsight-10-194445-s131.xlsx-Sheet1-gene

Paper: PMC12513484 (part 1 of 3)
